Paper: PMC4817776
Gene lists read by software from the paper's tables and supplementary files (Rummagene). Names were converted to human gene symbols, whatever the organism studied; row order is not kept.

Column: supp_gr.199448.115_Supplemental_Tables.xlsx-S12-Unnamed_1
Caption: Supplemental Material
Genes (18): USP9Y, ZFY, EIF1AY, DAZ1, RPS4Y1, KDM5D, NLGN4Y, SRY, AMELY, RBMY1A1, TBL1Y, DDX3Y, UTY, TMSB4Y, VCY, RPS4Y2, PRY, BPY2
